Paper: PMC7101277
Gene lists read by software from the paper's tables and supplementary files (Rummagene). Names were converted to human gene symbols, whatever the organism studied; row order is not kept.

Column: 41366_2019_357_MOESM5_ESM.xlsx-Suppl_1_EOO_RSVs-Gene
Caption: Supplementary Table 1
Genes (13): ADRB3, BDNF, FTO, GHSR, LEPR, MC3R, MC4R, NEGR1, NTRK2, PCSK1, PCSK2, PPARG, SIM1

Column: 41366_2019_357_MOESM8_ESM.xlsx-Suppl_4_VLF_RSVs-Gene_refGene
Caption: Supplementary Table 4
Genes (10): ADRB3, BDNF, FTO, GHSR, LEPR, MC3R, MC4R, NTRK2, SIM1, TMEM18

Column: 41366_2019_357_MOESM6_ESM.xlsx-Suppl_2_Controls_RSVs-Gene
Caption: Supplementary Table 2
Genes (10): ADRB3, FTO, GHSR, LEPR, MC4R, NTRK2, PCSK1, PCSK2, SIM1, TMEM18

Column: 41366_2019_357_MOESM9_ESM.xlsx-Suppl_5_Burden_Statistics-Unnamed_0; 41366_2019_357_MOESM7_ESM.xlsx-Suppl_3_Constraint_metricts-Unnamed_0; 41366_2019_Article_357.nxml--Unnamed_0
Caption: Supplementary Table 5
Genes (15): ADRB3, BDNF, FTO, GHSR, LEP, LEPR, MC3R, MC4R, NEGR1, NTRK2, PCSK1, PCSK2, PPARG, SIM1, TMEM18

Column: 41366_2019_Article_357.nxml--Gene
Caption: Table 1. Two of the variants identified were present in two unrelated patients (Table **2**)  Main clinical features of the patients harbouring likely pathogenic RSVs in the overrepresented subset of genesMC4RMC3RSIM1PPARGBDNFNEGR1FTO
Genes (7): BDNF, FTO, MC3R, MC4R, NEGR1, PPARG, SIM1
